Paper: PMC8971396
Source: Rummagene, which extracts columns of genes from supplementary tables. Genes are given as human symbols even where the study used another organism, and not in the table's order.

Column: 41598_2022_8938_MOESM3_ESM.xlsx-ClinGen_Dosage_Sensitivity-Gene
Caption: the clinical relevance of genes and genetic variants (accessed January 20, 2021, Supplemental Table **S3**)  Supplementary Information 3
Genes (946): BRD9 BCL9 MED9 MIEF2 EPN2 DEFB105A PERM1 ZC3H6 STYXL1 PFN3 NSUN2 PDCD1 SRD5A1 MXD3 MAPK4 PRXL2B PASK CPLX1 DEGS2 UBL4A NUDT10 LRIT2 TEFM C1orf174 TVP23B CPT1A P2RX6 MKRN3 BEGAIN DFFB TSPAN14 MRPL36 ANO1 ISLR2 CAPN10 UBL7 YWHAE YDJC ALDOA CDHR2 RABEP2 MAGED1 PI4KA STRA6 SREBF1 GNB1L SPAG11A MXRA8 MARF1 LAT2 ZNF592 HIP1 NSD1 FGF3 CCL24 PSG2 RAB11FIP4 PRMT2IP PRR21 NR0B1 DOK3 SNAP29 GPR15LG AKAP4 MTRR CRY2 KIAA1191 CLDN3 TTLL10 SLC25A18 ACOXL ARVCF RTL1 WDR81 PMP22 METTL16 KCNAB2 SPON2 ADPGK PHF21A SEPTIN2 LARGE2 OR6B3 EVI2A RAMAC GNAZ SLC38A5 BAZ1B PLEKHN1 RBM3 AIFM3 MNT HSPB1 SERPINF2 SNRNP200 EBP CCT4 ZNF705B TM4SF19 STX1A FAN1 PLEKHG4B TMEM52 PRKAB2 ZG16 RAB39B ARL10 GAL3ST2 BMPR1A SEMA7A CATSPERE ATPAF2 WDR53 HDAC6 OR4F15 DEFB105B ALDH3B1 CEP20 BCAS3 APPBP2 NRG3 EIF4E1B GOLGA6C OR4E2 GPRIN1 SF3B5 PCGF3 NUDT11 FGFRL1 PCSK1N CYFIP1 DRC3 TMEM129 EVPLL NRBF2 CRKL BCL2L11 IGSF6 TFRC THAP7 PTPN9 TMEM254 MALL VPS37D BTBD1 PLCH2 KLHL17 SANBR CTBP1 NRROS MRPL20 POLR3GL MTERF4 SLC51A SNUPN ARID5A PLD6 ZNF141 FAM3A OCA2 SNRPN LOXL1 TBC1D25 GAGE2D FAM161A TBC1D28 ADIRF RGR MAOA NDE1 SYT13 RIMBP3 EXOC3 CMBL TESMIN CDIPT PPM1B CLDN5 GAL TCIRG1 SCARF1 ZNF721 BRIP1 DESI2 WHAMM CEP170 MYO15A LRIT1 NUDT17 DUSP28 TMEM175 GAB4 GLOD5 YWHAG SLC6A18 PCYT1A CACNA1F AURKAIP1 ATAD3B ATP2A1 C22orf39 SPNS1 KIF1A USP32 RNF135 GAGE12H INTS11 DBN1 DRG2 DNASE1L1 FOXP3 DDX52 H2BC18 NMB CTTN DEFB104A CLTB RPP25 PUSL1 NIPA2 GPKOW ITGA10 NELFA REL PPM1D METTL9 SLC34A1 SLC3A1 IRX1 ACP6 PSG9 LETM1 TRIP13 ADCY2 FAM50A MAT1A CRLF3 ALKBH5 ASPHD1 EZHIP MAPK3 FNDC10 CLPTM1L DEFB106A ZDHHC19 MAGEB4 MED15 DEFB4B TVP23C-CDRT4 FBXO45 MAB21L4 CLIP2 B3GNT2 PEX10 LRRC47 OTOS PPP4C CPLX3 KIF22 MAPK8IP1 SNURF B3GALT6 TJP1 WRAP73 GJA8 PAK2 FGF4 MMEL1 SLC28A1 ALDH3A2 COMMD4 TAS2R1 HERC2 MYO19 RNF44 TRPM1 BDH1 COPS3 MAGEL2 MAPK7 RFC2 PUDP GSC2 MYO1C DRC8 TACC3 CDK11A BUD23 UBE2L3 SEC11A LDB3 SKI SLC47A1 TNFRSF18 POLR3E PRELID1 TM2D3 PIAS3 SERPINF1 AGXT WARS1 ELN CCND1 SLC35C1 RAB36 TXNRD2 PPIL2 TNFRSF4 DTYMK PPFIA1 DNAJC30 LTO1 STH PRODH SLC35E2B NPAP1 CNNM3 TLCD3B ACTRT2 TENT4A PAGE1 TRMT2A RTP5 CDRT4 MAN2C1 TXNIP HIRIP3 PSG3 CHCT1 PSG11 CREBBP IDUA ARID3B PML BCL11A MYH11 PDLIM7 PLAC9 PAGE4 ADA2 TM6SF1 CHD1L LRP5 GDI1 NEU4 EML1 NDUFS8 DEMA1 IL17RA ZP3 PORCN MAZ EEF2K PDE8A AMER3 ELP4 KLHL22 PITPNA MAGEB1 PRPF8 TSSK2 BCL7B ADAMTSL3 NSMCE3 TNFRSF14 HS3ST3B1 SLC10A3 FAM168B METTL27 ANKRD35 CSK AKAP10 TMEM87B ALX4 RPL22 FADD UQCRHL GAGE1 TMEM120A CCDC27 DUSP2 CEP104 ANKRD65 RUMY3 CDRT15 FLII PEX16 ICMT DDX1 RNF112 PLXNA3 RANBP1 MAPT NSD2 SDF2L1 NEO1 LAT AP3B2 CLTCL1 ACCS C16orf54 INPP5K PIGG SLC5A10 MVP UNC5A SMCR8 SLC6A3 TBX1 LMAN1L SLC9A3 UVSSA YPEL3 SUV39H1 USP27X CDC45 MRM1 CLK3 OR4F6 NPHP1 PREPL PPP6R3 GRIPAP1 ISLR ANAPC1 FREY1 HDGFL3 B4GALT7 FTSJ1 ZC2HC1B CCDC127 CEP19 FAAP20 NFATC2IP LPCAT1 ABHD11 WAS CCDC116 ANO7 KLF13 GTF2IRD1 ULK2 CA4 MRPL21 EDC3 MAGEB2 CHST1 STK25 FCGR1A CDR2 PEMT PSG4 SSU72 INSYN1 TVP23C FAM178B BMERB1 ING5 MAGIX FMO5 FARP2 YPEL1 GOLGA6D PRPSAP2 HSD17B10 UBXN7 SLBP MDH2 PRDM16 TNFRSF13B D2HGDH CECR2 FAM53A RHBDD2 MMRN2 CD82 GID4 SDHA KMT5B GAGE2C ANKMY1 HJV RNF212 FAF2 TANGO2 CAMKMT LIX1L ADAMTS16 WT1 RSPH14 BCL2L13 G6PD INO80E ANKRD39 QPRT LGALS9C RCN1 SDR42E2 FUNDC2 TUFM GPR35 STS ANKRD33B ZNF705G CHD5 CALML6 ATPSCKMT OTUD7A VPREB1 PLP2 SUPT16H GAGE2A UBE2QL1 NIPA1 CCSER2 PQBP1 HDAC4 DOC2A COMMD1 ANKRD23 ATXN2L CLIC2 HCN4 BID OMG SYNRG SDCCAG8 TBX6 CDK11B NKX1-1 NACA2 ASTL CCL26 MAGED4 LLGL1 CIAO1 TMEM127 PANK4 FGFR3 RGS14 TSPAN17 MMP23B DDX41 RTN4R C15orf40 THAP4 SLC47A2 TUBGCP5 SHMT1 TMEM270 RNF223 MTCP1 ZSCAN2 GABRG3 MERTK TBL2 SCARF2 NPHP4 CLCN5 PRKCZ LAGE3 SLC49A3 POR NADK CTNND2 DYNLT2B MIB2 NCAPH TP53I11 SRRM3 MYL5 ULK3 TOP3A TAFAZZIN AATF CCDC120 EXT2 FASTKD3 ZNF346 ATP5IF1 CCNL2 CORO1A TOP3B PLEKHB2 ZNF280A ANXA11 DEFB106B GPR148 F8 GRK6 ADRA2B GAGE10 PDCD6 GGTLC2 ADSS2 DPH1 TMEM240 SH2D4B PRR7 HDHD5 SFTPD TARS3 DAP KCTD13 DYDC1 BNC1 SH3GL3 MYCN GATA1 HIGD2B UNC93B1 GAGE12J YY1 ABCC1 SEMA5A RILP STOML1 LRRC14B AQP12B GOLGA6L2 ANKRD34A VWA1 MRGPRF GJA5 BOK FLCN RAB24 PIGZ ATAD5 RNF207 PRR23D1 DGCR6L SEMA4C TFE3 CCNB3 WDR13 RIBC1 CHKA USP34 FZD9 CYP1A1 PUS10 FBLN7 BBS4 SIMC1 C17orf78 PIGX SSC4D COPRS SCAMP5 SCNN1D ENTREP2 DGCR2 TBX4 UTP6 MEGF6 PEX26 ZNF280B GAGE13 C11orf96 MRPL40 IGHMBP2 NPTN GGNBP2 NOP16 C1orf159 OR6B2 PPP1R3F ROPN1L SENP5 SACK1G SPECC1 PDE6B PSG5 TERT ACACA SDF4 LIMK1 RER1 NCBP2 PAX6 CCT5 TMEM278 MRGPRD TPPP PPM1F SPMIP3 ZDHHC11B PIGW UQCRC2 CSPG4 SLC43A2 COPS9 TIMM17B CRHR1 ITPRIPL1 CPEB1 ARHGEF4 SERPIND1 MAEA RNPEPL1 SNED1 DGCR8 ZDHHC8 DEFB104B GABRA5 GNB1 SLC25A29 TPCN2 HEATR6 ADAP2 COX10 TMEM219 EVL CD276 TTC34 FAM219B ATP6V1E1 TPRG1L INTS2 REC114 PDZK1 PEX13 HNRNPU ACCSL SNCG ZBTB18 IMP3 CD160 BRCC3 NOC2L CHRNA7 SPN ATP6AP1 ACAP3 VBP1 CFAP90 B9D1 DGKQ GABRD ZNHIT3 OVCA2 SLC25A47 COX5A FGF19 GRID1 FAM193B MELTF IRX4 SHANK2 PPP1R7 MED10 AHRR UBE3A RTL10 TBC1D21 NADSYN1 NEIL1 CDHR1 FKBP6 OTOA TMEM121B OTUD5 SEPTIN5 TMED9 WDR45 AJAP1 SAMD11 PRAF2 LZTR1 MICAL3 WDR73 AKT3 EIF4H DEFB107A SEZ6L2 UBE2J2 LHX1 MORN1 AQP12A HOMER2 CPTP DEFB107B CHD8 CLDN4 PPCDC SLC12A7 RAI1 SNCB ZDHHC11 SPAG11B SCAMP2 RASD1 NKD2 MOSMO WDR25 HK3 ESS2 NT5M RTN4RL1 PRAME DHCR7 SLC6A19 RNF115 VWA3A FBXW10 HUWE1 TAS1R3 CFAP74 TP73 CMC4 SMC1A TBX2 UIMC1 SLC25A1 SMYD4 RPA1 RBM8A CCDC22 CD19 CCDC33 HNF1B PNPLA4 SLC35A2 PAPOLG GRAPL PRXL2A TLCD2 DHRS11 IRX2 ICE1 HES5 SMCO1 SLC7A4 PAGR1 FSD2 NDUFA10 ISG15 GRAP WAPL PSG1 PAFAH1B1 LMAN2 NDN H3-7 AGRN MARCHF6 CRK SHROOM4 MTMR10 LMAN2L LRRC74B GAGE2B MAGEB3 SIN3A SPPL2C HIC1 TAOK2 ERAS SYP COX20 MAPK1 ATP10A BCR ZNF74 KCND1 CCDC188 MPRIP GDPD3 TADA2A KANSL3 TSPAN18 ARHGEF16 GOLGA6A SGSM2 RPL10 GABRB3 POLR3C ATG4B CYP1A2 MPI BMP15 MYEOV PSG6 PRDM11 PLAGL1 SMG6 SMIM1 ATAD3C MLXIPL SRR FGFR4 LMBR1 ALKBH3 BUB1 TOM1L2 CYP11A1 SNX33 GPC1 DUSP14 TEKT3 ABCC6 PRRT2 HES4 DYDC2 GP1BB MAOB FIMP1 F12 HIGD2A HIRA TSR1 ATAD3A GOLGA8S RNF168 COMT IKBKG UFD1 DUSP22 CEP72 C1QTNF12 IGLL5 DVL1 PIM2 SH2B1 STARD7 GHITM DLG1 SLC26A1 PSG8 CNNM4 PEX11B GSPT2 PDZD9 ALDH3A1 NF1 GAK HDLBP VCX C11orf24 DLK1 EVI2B KANSL1 MED13 APBA2 XPO1
